Gene lists read by software from the paper's tables and supplementary files (Rummagene). Names were converted to human gene symbols, whatever the organism studied; row order is not kept.

Genes (1086): A2ML1, AAAS, AASS, ABCC11, ABCC9, ABLIM3, ABR, ACAA2, ACACA, ACER2, ACSBG1, ACSL1, ACTA2, ACTN4, ACTR3, ACVR1, ACVR1C, ACYP2, ADA2, ADAM10, ADAMTSL1, ADAT1, ADCY1, ADCY3, ADCY5, ADCY8, ADCYAP1R1, ADGRG6, ADK, ADORA1, AFF1, AFF2, AFG1L, AFG2A, AHI1, AHR, AIMP1, AK3, AK7, AKAP13, AKAP6, AKT2, ALDH18A1, ALK, ALOX5AP, AMFR, AMPH, ANAPC1, ANGPT1, ANKRD11, ANLN, ANTXR1, ANXA2, AP1B1, AP1S3, AP3S1, APBA2, APLF, APLP2, APOL6, ARAP3, ARHGAP11A, ARHGAP18, ARHGAP28, ARHGAP39, ARHGAP6, ARHGEF11, ARHGEF12, ARHGEF17, ARHGEF6, ARID2, ARL8B, ARMC9, ARNT, ARNT2, ARSJ, ASAP2, ASH1L, ASIC2, ASXL1, ASXL2, ATAD2, ATOH8, ATP11A, ATP6V0A2, ATP6V0A4, ATP6V1C1, ATP6V1D, ATXN10, ATXN2, AUTS2, AVEN, AXIN1, AXIN2, BAG4, BAIAP2, BBS1, BBS9, BCL11B, BCOR, BCR, BIRC3, BLK, BLTP3A, BMP4, BMPR1A, BOC, BRD3, BRIX1, BTRC, CACNA1A, CACNA1H, CACNA2D1, CACNB2, CACNG2, CACNG4, CACNG7, CADM1, CALCR, CAMK2A, CAMK2B, CAMK2G, CANX, CAPRIN1, CAPZA2, CARD10, CARD11, CASR, CAV1, CBFA2T2, CCBE1, CCDC141, CCDC85A, CCDC85C, CCDC88A, CCNB1IP1, CCND2, CCNT1, CD7, CD83, CDC42BPB, CDC45, CDC5L, CDC73, CDH13, CDH18, CDH2, CDH23, CDH3, CDH7, CDH8, CDK8, CDKL5, CEACAM5, CEBPG, CENPM, CENPP, CEP152, CEP78, CEP97, CERK, CERS5, CFAP52, CFTR, CHD3, CHD4, CHL1, CHMP6, CHN1, CHRM3, CILK1, CIT, CLASP1, CLCN2, CLDN16, CLEC3B, CLIP1, CLN5, CMIP, CNDP1, CNGA1, CNTN3, CNTN5, COG6, COL13A1, COL15A1, COL17A1, COL18A1, COL1A2, COL28A1, COL2A1, COL4A2, COL4A4, COL4A6, COL5A1, COL6A3, COL9A1, COMT, COQ8A, CORIN, CPLX1, CPLX2, CPT1A, CPT1C, CREB3L3, CREBBP, CRK, CRPPA, CRY2, CS, CSNK1D, CSNK1E, CSNK2A1, CSPP1, CTCF, CTNNA1, CTNNA3, CTSH, CUL1, CUL4A, CYP11A1, CYP2C19, CYP46A1, CYP4F3, CYP7B1, CYTH1, DCAF16, DCAF5, DCHS2, DCTD, DCTN2, DEAF1, DEGS2, DERA, DHRS3, DHTKD1, DHX8, DIAPH3, DIO2, DIS3L, DISP1, DLG1, DLGAP2, DMC1, DMXL2, DNAI2, DNAJC3, DOCK3, DOCK5, DOCK6, DOCK9, DOK7, DPF1, DPYSL5, DRC1, DRD2, DST, DUSP3, DYNC2I1, DYRK1A, E2F3, EARS2, EBF1, EBF3, EEFSEC, EFEMP2, EFNA3, EHHADH, EIF3A, EIF3H, EIF4E3, ELF5, ELMO1, ELOC, ELP4, ELSPBP1, EML1, ENAH, ENPP3, ENTPD6, ENTPD8, EP400, EPAS1, EPC1, EPHA3, EPHA6, EPHB1, EPHB4, EPS15L1, ERBB2, ERBIN, ERCC2, ERCC4, ERGIC1, ESR1, ESR2, ETV6, EXOC2, EXOC4, EXOC5, EXOC6B, EXOSC5, EXT1, EXT2, EYA1, EZH2, F9, FAN1, FANCC, FANCD2, FAR1, FAT2, FAXDC2, FBLN1, FBLN2, FBXL4, FBXO11, FBXO15, FCRL5, FDFT1, FECH, FGF9, FILIP1, FKTN, FLT3, FOXN3, FRAS1, FREM2, FRS2, FTSJ3, FUT2, FXR1, FYB1, FYN, FZD2, FZD3, GAB1, GAB4, GABRB1, GABRB2, GABRG1, GABRG2, GALC, GALM, GALNS, GALNT2, GALNTL5, GCC2, GCLC, GFRA2, GHR, GINS1, GLDC, GLI2, GLI3, GLIS3, GLRB, GMDS, GNAO1, GNAQ, GPC1, GPC4, GPD1L, GPR4, GPR55, GRAMD2B, GRAP2, GRB2, GRHL2, GRIK1, GRIK2, GRIN1, GRIN2A, GRIN2B, GRIN3A, GRM1, GRM4, GRXCR1, GSK3B, GSN, GTF2F2, GTF2H5, GTF2I, GTF2IRD1, GTF3C1, GUCY1A2, GUCY1B1, GUCY2F, GYS2, GZMA, H2AZ2, H3-3B, HACD1, HACL1, HAT1, HBZ, HCK, HDAC8, HEATR4, HEATR5A, HECW2, HES1, HGSNAT, HHAT, HIBCH, HIKESHI, HIPK2, HIVEP1, HK1, HLF, HLTF, HMGCR, HMGN5, HNRNPA0, HOMER1, HPF1, HPN, HPRT1, HS6ST1, HSD17B2, HSD17B6, HSF1, HSPB7, HSPH1, HTR1E, HTT, ICOS, IFRD1, IFT122, IFT172, IFT52, IFT88, IGF1, IGF1R, IGF2BP1, IGHMBP2, IKBKB, IL12B, IL3RA, IL6R, IL7, INPP5A, INTS6, INTU, IQGAP1, IQGAP2, IQSEC2, IREB2, IRF6, ITGAM, ITGB4, ITPKB, ITPR2, JAK2, JARID2, JMJD1C, KANSL1, KAT6B, KCNC2, KCND2, KCNH1, KCNH2, KCNH4, KCNH7, KCNIP1, KCNIP2, KCNIP3, KCNJ10, KCNK3, KCNMA1, KCNMB2, KCNQ1, KCNQ5, KCNV2, KCTD15, KDM1B, KDM2A, KDM2B, KDM4C, KIDINS220, KIF18A, KIF26A, KIF4A, KIF5B, KIZ, KLF12, KLF13, KLHL3, KMT2D, KNTC1, KPNA2, KPNA3, KSR2, KYAT1, LAMA2, LAMA3, LAMB3, LAMB4, LAMC3, LAT, LBP, LBR, LCP2, LDLR, LEMD3, LEO1, LHPP, LIG3, LMTK2, LNX1, LNX2, LONP1, LPAR1, LPAR4, LPCAT1, LPCAT2, LPIN2, LPXN, LRFN2, LRIG1, LRP1, LRP5, LRPPRC, LRRC3B, LRRFIP2, LTBP1, LTBP2, LUM, LYZL1, LZTFL1, MAD1L1, MAFA, MAGI1, MAL, MALL, MAML2, MAML3, MAN1A1, MAN2A1, MAN2B1, MAP2K2, MAP3K5, MAP3K7, MAPK1, MAPK13, MAPK8, MAPRE3, MAST1, MATN2, MBOAT7, MBTD1, MCEE, MCPH1, MCU, ME1, MECOM, MED10, MED13, MED13L, MED17, MED26, MED27, MEGF6, MEIS1, MET, METAP1, MFAP3, MFGE8, MFN2, MFNG, MGAT5B, MGRN1, MICU1, MICU2, MICU3, MITF, MKS1, MKX, MLF1, MLLT3, MMUT, MNX1, MOCOS, MPDZ, MPP3, MPP7, MSRB3, MTA1, MTA2, MTA3, MTCH2, MTERF3, MTHFD1, MTHFD1L, MTM1, MTMR10, MTREX, MYBL2, MYBPC3, MYCBP2, MYH11, MYH14, MYH4, MYH9, MYO1A, MYO1B, MYO1E, MYO1F, MYO5A, MYOM1, MYT1L, NAA25, NCALD, NCAN, NCAPD3, NCOA2, NCOA3, NCOA6, NDC80, NDUFAF2, NDUFS4, NECTIN1, NEDD1, NEO1, NFASC, NFATC1, NFIX, NFX1, NFYA, NHEJ1, NID1, NID2, NINL, NIPSNAP2, NME7, NOC2L, NOS1, NOSTRIN, NPAS2, NPR3, NR3C1, NR6A1, NRG1, NRG3, NSD2, NSF, NSFL1C, NSUN6, NT5C2, NTN1, NTPCR, NUP107, NUP153, NUP160, NUP188, NUP214, OLFM1, OPTN, OTUD7B, P4HA1, PACS1, PACS2, PAFAH1B1, PAG1, PAK1, PAK2, PAK6, PALB2, PAPOLG, PAPPA, PARD3, PARD3B, PARP1, PARP2, PBX1, PBX3, PCCA, PCDH15, PCMT1, PCNT, PDE1A, PDE3A, PDE7A, PDGFA, PDGFC, PDGFD, PEBP4, PEX5, PEX7, PFKFB3, PFKP, PGF, PGLS, PHF8, PHKA2, PHKB, PHLPP1, PI4KA, PIAS4, PIEZO2, PIGF, PIK3C2A, PIK3CB, PIK3CD, PIK3R1, PIK3R4, PIP5K1C, PKD1, PKP4, PLA2G4A, PLA2G4C, PLA2G6, PLAA, PLCB2, PLCB4, PLCL1, PLPP1, PLXNA3, PMP22, PMS1, PNOC, PNPLA2, POLA1, POLB, POLM, POLN, POLR3B, POT1, POU6F1, PPARA, PPARGC1B, PPP1CB, PPP1R12A, PPP1R12B, PPP1R13B, PPP2CA, PPP2R3B, PPP2R5C, PPP3CA, PPP3R1, PRDM16, PREX1, PRKAR1B, PRKAR2A, PRKAR2B, PRKCA, PRKCE, PRKCI, PRKCQ, PRKCZ, PRKD3, PRKG2, PRMT3, PRMT7, PROKR1, PROS1, PSIP1, PSMA1, PSMA2, PSMD13, PSMD14, PSMD5, PSMD7, PSMF1, PTCH1, PTEN, PTGR1, PTH1R, PTK2B, PTPN11, PTPRA, PTPRD, PTPRG, PTPRN, PTPRO, PTPRR, PTPRZ1, PXDN, PYCR1, PYGM, PYGO1, QTGAL, RAB11B, RAB27B, RAB2A, RAB4A, RAD18, RAD54B, RAI1, RALA, RANBP2, RAP1GAP2, RAPGEF4, RASA1, RASA2, RASA3, RASGRF2, RASGRP3, RBBP5, RBFOX1, RBL2, RBM17, RBM39, RBPJ, RCAN1, RCHY1, RCOR3, RDX, RECQL, REEP1, REEP5, RELB, RELN, REV1, RFC2, RFC3, RFX6, RGPD4, RGS3, RHBDF1, RHOBTB1, RHOJ, RHOQ, RHOT1, RICTOR, RIPK1, RIPK4, RNASET2, RNF121, RNF43, RNF8, RNGTT, ROBO1, ROCK1, RORA, RPH3A, RPS6KA3, RPS6KB1, RPTOR, RSL1D1, RSPH14, RSPRY1, RTN4, RXRG, RYK, RYR1, RYR2, SACS, SAFB, SATB1, SATB2, SCFD1, SCN2A, SCN3A, SCN5A, SCNN1B, SEC23A, SEC63, SEL1L, SEL1L2, SEMA3E, SEMA3F, SEMA4F, SENP6, SERPING1, SETD1B, SETD2, SETX, SFRP1, SFRP2, SGCA, SGF29, SGMS1, SH3GL3, SHANK3, SHC2, SHISA6, SHMT1, SI, SIK3, SIN3A, SIN3B, SKI, SLC12A2, SLC12A3, SLC16A10, SLC16A2, SLC1A3, SLC20A2, SLC24A4, SLC26A4, SLC33A1, SLC35D2, SLC35E3, SLC6A1, SLC6A4, SLC9A3, SLC9A7, SLCO1C1, SLF1, SLIT3, SMAD2, SMAD6, SMARCB1, SMARCC1, SMG1, SMURF1, SNAP25, SNAPC3, SND1, SNRPB2, SNRPN, SNTG2, SNU13, SNW1, SON, SORBS2, SOS1, SOS2, SPAG16, SPARC, SPARCL1, SPART, SPAST, SPECC1, SPEG, SPG11, SPIRE2, SPTB, SREBF1, SREBF2, SRGAP3, SRP72, SRPRB, SS18, SSH2, ST6GALNAC6, STAG1, STAM, STIM1, STK3, STRA8, STX2, SUCLG1, SUFU, SUV39H1, SUZ12, SV2B, SVIL, SYCE2, SYMPK, SYN3, SYNJ1, SYT2, TACC3, TACR3, TAF2, TAF3, TAF6L, TANK, TAOK1, TASP1, TBCA, TBCK, TBL1XR1, TCEA1, TCF12, TCF25, TCTN1, TCTN2, TDP1, TECPR2, TECR, TEK, TENM3, TEX10, TFDP2, TGFB2, THBS2, THOC2, THRA, THRB, TJP1, TK2, TLE1, TLE3, TLL1, TMOD1, TNC, TNFRSF13B, TNIP3, TNRC6C, TNS3, TOM1L2, TOP3A, TOX3, TPK1, TRAK2, TRAPPC10, TRAPPC11, TRIM71, TRMT9B, TRPC6, TRPM7, TRPM8, TRPS1, TSC1, TSC2, TSC22D1, TSC22D3, TSNARE1, TTK, TUBB6, TUBGCP3, TXNRD3, TYRP1, U2SURP, UBE2D1, UBE2I, UBE2Z, UBE3A, UBN1, UBR5, UBXN7, UCHL5, UFM1, UGT2B11, UGT8, ULK4, UNC45B, UNC5A, UNC80, USH2A, USO1, USP10, USP13, USP7, UVRAG, VAV1, VCL, VEGFB, VIPR2, VPS41, VSX2, VTI1B, WDFY4, WDPCP, WDR59, WDR70, WEE1, WIPF3, WIPI2, WNK1, WNT3, WNT3A, WNT7A, WNT7B, WWC1, WWOX, WWP2, WWTR1, XDH, XPNPEP3, XRCC3, XRCC6, XYLT1, XYLT2, YES1, YWHAZ, YY1, ZAP70, ZBTB16, ZC4H2, ZDHHC13, ZEB1, ZEB2, ZHX2, ZMYND11, ZNF148, ZNF217, ZNF423, ZNF444, ZNF462, ZNF608, ZRANB1, ZSWIM6
Column: 41598_2022_11589_MOESM4_ESM.txt--gene
Caption: de novo variants within this genomic window across all 111 probands (Fig. 1d, Table **S1**)  Supplementary Table S1

Genes (2351): A2ML1, AAAS, AADAT, AANAT, AAR2, AARS2, AASS, ABCB10, ABCB4, ABCB7, ABCC11, ABHD12, ABLIM3, ABR, ACAA2, ACACA, ACAD8, ACAN, ACER2, ACKR3, ACO1, ACOX2, ACP1, ACSBG1, ACSL1, ACTA2, ACTB, ACTBL2, ACTC1, ACTG1, ACTL6A, ACTL9, ACTN4, ACTR3, ACTRT3, ACVR1, ACVR1C, ACYP2, ADA, ADA2, ADAM10, ADAMTS3, ADAMTS5, ADAMTSL1, ADAT1, ADCY1, ADCY2, ADCY3, ADCY5, ADCY8, ADCYAP1R1, ADGRG6, ADIPOQ, ADK, ADORA1, ADORA2B, ADRA2C, ADRB1, AFF1, AFF2, AFG2A, AFTPH, AGA, AGGF1, AGK, AGMO, AGPAT2, AGRN, AGXT, AHCY, AHI1, AHR, AIPL1, AJAP1, AK3, AK7, AKAP13, AKAP5, AKAP6, AKAP7, AKT1, AKT2, AKT3, ALAD, ALDH18A1, ALDH1A1, ALDH3A2, ALDH3B2, ALG10, ALG10B, ALG2, ALK, ALKBH1, ALMS1, ALOX15, ALOX5AP, ALX1, AMER1, AMFR, AMN, AMPH, ANAPC1, ANAPC15, ANAPC7, ANGPT1, ANGPT4, ANK2, ANK3, ANKH, ANKRD11, ANLN, ANTXR1, ANXA2, AP1B1, AP1S1, AP1S2, AP1S3, AP3S1, AP5M1, APBA2, APBB1IP, APC, APLF, APLP2, APOA2, APOL4, APOL6, APPL2, AR, ARAP3, AREG, ARF4, ARF6, ARHGAP11A, ARHGAP18, ARHGAP28, ARHGAP31, ARHGAP5, ARHGAP6, ARHGDIA, ARHGEF11, ARHGEF12, ARHGEF16, ARHGEF17, ARHGEF6, ARID2, ARID3C, ARL2BP, ARL6IP1, ARL9, ARMC9, ARNT, ARNT2, ARRDC3, ARSJ, ARX, ASAP2, ASIC2, ASNS, ASPNAT, ASS1, ASXL1, ASXL2, ATAD2, ATIC, ATMIN, ATOH8, ATP11A, ATP12A, ATP1B1, ATP1B3, ATP1B4, ATP5MC1, ATP5MC2, ATP6V0A2, ATP6V0A4, ATP6V1C1, ATP6V1D, ATP6V1G3, ATXN10, ATXN1L, ATXN2, AUTS2, AXIN1, AXIN2, AZIN1, B3GNT7, B4GALT7, BAIAP2, BAMBI, BBOX1, BBS1, BBS10, BBS12, BBS9, BCL11A, BCL11B, BCL2L1, BCL6, BCL9L, BCOR, BCR, BHLHE22, BHLHE40, BHLHE41, BIRC3, BIRC7, BLK, BLVRB, BMAL1, BMI1, BMP10, BMP4, BMP5, BMP6, BMP7, BMPR1A, BMPR2, BNIP2, BOC, BPGM, BPNT2, BRCA1, BRD3, BRIX1, BRPF3, BSG, BTD, BTRC, BUB1B, BUB3, C19orf12, C1D, C3, C5AR1, CA4, CAB39, CACNA1A, CACNA1C, CACNA1E, CACNA1H, CACNA2D1, CACNB2, CACNB4, CACNG2, CACNG4, CACNG5, CACNG7, CADM1, CALCB, CALCOCO1, CALCR, CALM2, CALML3, CALML5, CAMK2B, CAMK2G, CAMK4, CANX, CAPN1, CAPZA2, CARD10, CARD11, CARTPT, CASR, CAT, CAV1, CAV3, CBFA2T2, CBLC, CBX4, CBX7, CCBE1, CCDC141, CCDC6, CCDC85A, CCDC85C, CCDC88A, CCL2, CCL20, CCN2, CCNA1, CCNB1IP1, CCND2, CCNE2, CCNT1, CCR1, CCR2, CCR7, CCR9, CD22, CD247, CD27, CD28, CD2BP2, CD36, CD3E, CD7, CD83, CDC25B, CDC34, CDC45, CDC5L, CDC73, CDCP1, CDH11, CDH13, CDH15, CDH18, CDH2, CDH23, CDH3, CDH7, CDH8, CDH9, CDK13, CDK17, CDK19, CDK20, CDK8, CDK9, CDKL5, CDKN1A, CDKN1C, CDX2, CDX4, CEACAM5, CEBPG, CECR2, CENPA, CENPC, CENPE, CENPM, CENPP, CENPU, CEP120, CEP152, CEP250, CEP290, CEP57, CEP63, CEP72, CEP78, CEP85L, CERK, CERS4, CERS5, CERS6, CETN2, CETP, CFAP418, CFAP52, CFD, CFTR, CHAT, CHCHD3, CHD3, CHD4, CHD6, CHL1, CHMP2B, CHMP6, CHN1, CHPF, CHRAC1, CHRDL2, CHRM3, CHRM5, CHRNA4, CHRNA7, CHRND, CHRNG, CHST10, CILK1, CKMT2, CLASP1, CLASP2, CLCN2, CLCN3, CLDN16, CLDN17, CLDN23, CLEC3B, CLINT1, CLIP1, CLMP, CLN5, CLN6, CLN8, CLPX, CMA1, CMAS, CMIP, CMKLR1, CMTR2, CNDP1, CNEP1R1, CNGA1, CNPY1, CNTN2, CNTN3, CNTN5, CNTNAP2, COASY, COG1, COG6, COL13A1, COL15A1, COL17A1, COL18A1, COL1A1, COL1A2, COL20A1, COL22A1, COL28A1, COL2A1, COL4A2, COL4A4, COL4A6, COL5A1, COL6A1, COL6A2, COL6A3, COL9A1, COMP, COMT, COPA, COPG1, COPS8, COPZ2, COQ10A, COQ2, COQ7, COQ8A, COQ9, CORIN, CORO2B, CORO6, CORT, COX19, COX4I2, COX6A1, COX7C, CPLX1, CPLX2, CPOX, CPSF2, CPSF6, CPT1A, CPT1C, CRB2, CREB3L3, CREBBP, CRIPT, CRISP3, CRK, CRPPA, CRY1, CRY2, CSN3, CSNK1A1L, CSNK1D, CSNK1E, CSNK1G1, CSNK2A1, CSPP1, CST4, CST7, CTCF, CTDP1, CTHRC1, CTNNA1, CTNNA3, CTNNB1, CTSC, CTSD, CTSH, CTSL, CTSV, CUL1, CUL3, CUL4A, CUX1, CWC27, CXCL1, CXCL2, CXCL6, CXCR2, CXCR3, CYBB, CYCS, CYP11A1, CYP1A2, CYP26B1, CYP2C19, CYP46A1, CYP4F2, CYP4F3, CYP7A1, CYP7B1, CYTH1, DAAM1, DAG1, DAOA, DAPK1, DAPP1, DARS1, DCAF16, DCAF5, DCHS2, DCLK1, DCLK2, DCLK3, DCN, DCTD, DCTN2, DDHD2, DDI1, DDIT4, DDX17, DDX18, DDX25, DDX49, DDX56, DEAF1, DECR1, DEGS1, DEGS2, DEPDC7, DERA, DERL1, DGKG, DHCR7, DHRS3, DHTKD1, DHX15, DHX8, DIABLO, DIAPH3, DIO2, DIPK2A, DIS3L, DIS3L2, DISP1, DKC1, DLG1, DLG3, DLGAP2, DLK1, DLL1, DLL4, DLX1, DLX5, DMC1, DMRT1, DMXL1, DMXL2, DNAH5, DNAJA1, DNAJB9, DNAJC19, DNAJC21, DNAJC3, DNM1, DOCK2, DOCK3, DOCK5, DOCK6, DOCK9, DOK6, DOK7, DPF1, DPM1, DPM2, DPP4, DPYSL5, DRC1, DRC8, DRD1, DRD2, DRD3, DST, DTNA, DTNB, DTNBP1, DTX4, DUOX2, DUSP23, DUSP3, DVL1, DYNC1H1, DYNC1I1, DYNC1I2, DYNC2I1, DYNLL1, DYNLRB2, DYRK1A, DYRK2, E2F3, E2F6, E2F7, EARS2, EBF1, EBF3, EDEM1, EDN1, EDNRB, EEFSEC, EFEMP1, EFEMP2, EFNA1, EFNA3, EGLN2, EGR1, EGR3, EHD1, EHHADH, EID3, EIF1, EIF1AX, EIF2A, EIF2S2, EIF3A, EIF3D, EIF3F, EIF3H, EIF4A3, EIF4E, EIF4E3, EIF4G2, ELF5, ELK3, ELL, ELMO1, ELMO2, ELN, ELOB, ELOC, ELSPBP1, EML1, EMSY, EN1, EN2, ENAH, ENC1, ENO1, ENPP1, ENPP3, ENTPD6, ENTPD8, EOMES, EP300, EP400, EPAS1, EPC1, EPHA3, EPHA6, EPHB1, EPHB4, EPN1, EPN3, EPS15L1, EPS8, ERBB2, ERBB3, ERBIN, ERCC2, ERCC3, ERCC4, ERCC8, ERGIC1, ERLIN2, ESCO2, ESR1, ESR2, ETFA, ETFDH, ETS1, ETS2, ETV1, ETV3, ETV4, ETV6, EVX2, EXOC2, EXOC4, EXOC6B, EXOSC5, EXPH5, EXT1, EXT2, EYA1, EZH2, F2RL1, F9, FAAH2, FABP1, FABP2, FABP9, FAIM2, FAM110B, FAM110C, FAM111A, FAN1, FANCC, FANCD2, FANCF, FANCL, FAR1, FAT2, FAXDC2, FBLN1, FBLN2, FBN1, FBN2, FBP2, FBXL4, FBXO11, FBXO15, FBXO32, FBXW7, FCHO1, FCRL5, FDFT1, FECH, FEZ1, FEZ2, FGF10, FGF13, FGF17, FGF20, FGF23, FGF9, FGFR1, FGFR3, FGL1, FILIP1, FKTN, FLAD1, FLI1, FLII, FLT1, FMOD, FN1, FOSL1, FOXA2, FOXA3, FOXC1, FOXE1, FOXJ1, FOXK1, FOXL1, FOXN3, FOXO3, FPR2, FRAS1, FREM2, FRG1, FRMD8, FRS2, FST, FTH1, FUT2, FXR1, FYB1, FYN, FZD10, FZD2, FZD3, FZD4, FZD7, GAB1, GAB4, GABRA1, GABRB1, GABRB2, GABRD, GABRG1, GABRG2, GABRP, GALC, GALM, GALNS, GALNT11, GALNT18, GALNT2, GART, GAS1, GAS6, GATA3, GATA4, GATAD2A, GBA1, GCC2, GCDH, GCG, GCLC, GCSH, GDF3, GDF5, GDF6, GDF9, GEM, GFOD1, GFRA2, GGT6, GHR, GHRH, GHRHR, GINS1, GINS4, GIPC1, GJA1, GJD2, GK5, GLDC, GLI2, GLI3, GLIS3, GLRA3, GLS, GLUL, GLYATL1, GMNN, GNAO1, GNAQ, GNAZ, GNG13, GNG7, GNGT2, GNS, GOT2, GP1BB, GP2, GPAM, GPAT4, GPC1, GPC4, GPD1L, GPD2, GPER1, GPHN, GPIHBP1, GPR132, GPR161, GPR35, GPR4, GPR55, GPT2, GRAMD2B, GRAP2, GRB2, GREM1, GRHL2, GRIA2, GRIK1, GRIK2, GRIN1, GRIN2A, GRIN2B, GRIN3A, GRIP1, GRK2, GRM1, GRM3, GRM4, GRM5, GRPEL1, GRTP1, GRXCR1, GSC, GSDMA, GSK3B, GSN, GTF2E2, GTF2F1, GTF2F2, GTF2H1, GTF2H2, GTF2H5, GTF2I, GTF2IRD1, GTF3C1, GTPBP1, GUCY1A1, GUCY1A2, GUCY1B1, GUCY2C, GUCY2F, GZMA, H1-5, H2AC1, H2AC12, H2AZ1, H2AZ2, H2BC14, H2BC17, H3-3B, H4C3, HAAO, HACD1, HACL1, HAND1, HARS1, HAT1, HBE1, HBZ, HCAR2, HCK, HCN1, HCN4, HDAC5, HDAC8, HDDC3, HEATR5A, HEBP2, HECW2, HELLS, HELT, HELZ2, HERPUD1, HES1, HEY1, HGSNAT, HHAT, HIBADH, HIBCH, HIKESHI, HIPK2, HIVEP1, HK1, HK2, HLA-A, HLA-C, HLA-DRB1, HLF, HLTF, HMGA2, HMGB2, HMGCR, HMGN1, HMGN5, HMMR, HMOX1, HNF4G, HNRNPA0, HNRNPA2B1, HNRNPA3, HNRNPF, HNRNPH1, HNRNPU, HOMER1, HOXA10, HOXC10, HOXD13, HPF1, HPN, HPRT1, HPS4, HPSE, HS3ST1, HS3ST3B1, HS3ST5, HS6ST1, HSBP1, HSD17B12, HSD17B2, HSD17B4, HSD17B6, HSD3B7, HSF1, HSPA4, HSPA8, HSPB7, HSPH1, HTR1A, HTR1E, HTR2B, HTR5A, HTT, HYDIN, HYLS1, ICOS, ID2, IDO2, IDS, IFIH1, IFNA14, IFNAR2, IFNB1, IFNG, IFNW1, IFRD1, IFT122, IFT172, IFT52, IFT56, IFT88, IGF1, IGF1R, IGF2BP1, IGFBP3, IGHMBP2, IGSF9B, IKBKB, IL12A, IL12B, IL15, IL16, IL17C, IL17D, IL2, IL20RB, IL26, IL2RB, IL3, IL37, IL3RA, IL6, IL6R, IL7, IMP3, INCENP, ING2, INHBA, INHBB, INHBC, INTS6, INTU, IQGAP1, IQGAP2, IQSEC1, IQSEC2, IREB2, IRF1, IRF4, IRF6, IRS2, IRX3, IRX4, IRX5, IRX6, ISCA1, ISCA2, ISL1, ITGA2, ITGA4, ITGA6, ITGAM, ITGAX, ITGB1BP1, ITGB2, ITGB4, ITGB8, ITLN1, ITM2B, ITPKB, ITPR1, ITPR2, JAK2, JARID2, JMJD1C, KANSL1, KAT6B, KCNA4, KCNA5, KCNAB3, KCNB2, KCNC2, KCND2, KCNE1, KCNF1, KCNG1, KCNH1, KCNH2, KCNH4, KCNH7, KCNH8, KCNIP2, KCNIP3, KCNJ1, KCNJ10, KCNJ11, KCNJ14, KCNJ2, KCNJ8, KCNK3, KCNMA1, KCNMB2, KCNQ1, KCNQ5, KCNS1, KCNS3, KCNV2, KCTD1, KCTD13, KCTD15, KDM1B, KDM4C, KDM5A, KDM7A, KDR, KEL, KIDINS220, KIF18A, KIF19, KIF1A, KIF25, KIF26A, KIF2A, KIF2B, KIF5B, KIFBP, KIT, KITLG, KIZ, KLC1, KLF12, KLF13, KLF14, KLHL25, KLHL3, KLHL8, KMT2A, KNTC1, KPNA2, KPNA3, KPNA5, KRAS, KREMEN2, KRT16, KSR2, KYAT1, LAMA2, LAMA3, LAMB1, LAMB3, LAMB4, LAMC3, LAT, LATS2, LBP, LBR, LCA5, LCLAT1, LCOR, LCP2, LDHB, LEMD2, LEMD3, LEO1, LEP, LFNG, LHPP, LHX2, LHX3, LIG1, LIG3, LIG4, LMTK2, LNPK, LNX1, LNX2, LOX, LPAR1, LPAR4, LPCAT1, LPCAT2, LPIN2, LPXN, LRFN2, LRIG1, LRP1, LRP2, LRP5, LRPAP1, LRPPRC, LRRC3B, LRRK2, LTBP1, LTN1, LUM, LYZL1, LZTFL1, LZTS3, MACROH2A2, MAD1L1, MAD2L1, MAFA, MAFB, MAGED2, MAGEF1, MAGI1, MAL, MALL, MAML2, MAML3, MAN1A1, MAN2A1, MAN2B1, MAP10, MAP2K2, MAP3K5, MAP3K7, MAP4K1, MAPK1, MAPK13, MAPK8, MAPRE1, MAPRE3, MARCKS, MARK2, MAST1, MAST3, MAT1A, MATN2, MBOAT7, MBTD1, MC2R, MC4R, MCEE, MCHR2, MCM3, MCMDC2, MCPH1, MCTP2, MCU, MDM4, ME1, ME3, MECOM, MED10, MED13, MED13L, MED17, MED21, MED26, MED27, MED4, MED6, MED7, MEF2C, MEGF10, MEIS1, MEIS2, MET, METAP1, METTL17, MFAP3, MFAP4, MFGE8, MFN2, MFNG, MGAT4C, MGAT5B, MGLL, MGRN1, MICU1, MICU2, MITF, MKKS, MKS1, MKX, MLANA, MLF1, MLH1, MLLT3, MLN, MLNR, MMAB, MMADHC, MMD, MMGT1, MMP15, MMP2, MMP3, MMP7, MMUT, MNAT1, MNX1, MOCOS, MORC2, MPDZ, MPP3, MPP7, MRPL1, MRPL11, MRPL30, MRPL36, MRPS2, MRPS26, MRPS6, MSC, MSH2, MSH6, MSR1, MSRB3, MT3, MTA1, MTA2, MTA3, MTCH2, MTERF3, MTHFD1L, MTM1, MTMR10, MTMR2, MTREX, MUCL1, MYB, MYBL2, MYBPC3, MYCBP2, MYCN, MYH10, MYH11, MYH14, MYH4, MYH9, MYL1, MYL2, MYL3, MYO1A, MYO1B, MYO1C, MYO1E, MYO1F, MYO5A, MYO5C, MYO6, MYOD1, MYOM1, MYT1L, NAA25, NAAA, NAMPT, NANOS1, NANP, NANS, NARS2, NAT10, NCALD, NCAN, NCAPD3, NCAPH, NCK2, NCOA2, NCOA3, NCOA6, NDC80, NDUFA10, NDUFA11, NDUFAF2, NDUFB2, NDUFB4, NDUFB7, NDUFS2, NDUFS4, NDUFS6, NDUFV2, NDUFV3, NECTIN1, NEDD1, NEFM, NEK2, NELFA, NEO1, NET1, NEU4, NEUROD2, NFATC1, NFIC, NFIX, NFKB1, NFX1, NFYA, NGDN, NHEJ1, NID1, NID2, NIP7, NIPSNAP2, NKX2-1, NKX2-2, NKX6-2, NLGN1, NLK, NLRP1, NLRP14, NMBR, NMD3, NMS, NMUR1, NOC2L, NOS1, NOS3, NOSTRIN, NOX1, NOX3, NPAS2, NPAS3, NPC2, NPR3, NPS, NPTX1, NPY1R, NPY2R, NR2E1, NR2F2, NR3C1, NR4A2, NR4A3, NR5A1, NRF1, NRG1, NRG3, NRIP1, NRL, NRN1, NSD2, NSF, NSFL1C, NSMCE1, NSUN6, NT5C2, NT5E, NTF3, NTN1, NTPCR, NTRK2, NTRK3, NTS, NUBP1, NUCLEOLIN, NUDT2, NUFIP1, NUMB, NUP107, NUP153, NUP160, NUP214, NUP50, NXPE3, OASL, OGDH, OLFM1, OLFM4, OLIG2, OPRK1, OPRM1, OPTN, OR7G2, ORC5, OSBP, OSGEPL1, OSM, OSR1, OTUD7B, OXA1L, OXER1, OXTR, P2RY1, P4HA1, P4HA3, PACS1, PACS2, PAFAH1B1, PAG1, PAK1, PAK2, PAK4, PAK5, PAK6, PALB2, PANX1, PAPOLG, PAPPA, PARD3, PARD3B, PARD6A, PARP1, PARP2, PARVA, PAWR, PAX1, PAX3, PAX4, PAX6, PBX1, PBX3, PC, PCCA, PCDH15, PCGF3, PCMT1, PCNT, PCSK1, PCSK5, PCSK6, PCYT1A, PDE10A, PDE1A, PDE1C, PDE2A, PDE3A, PDE7A, PDE7B, PDGFA, PDGFB, PDGFC, PDGFD, PDGFRA, PDHA2, PDLIM5, PDZD2, PDZRN3, PEBP4, PENK, PEX16, PEX19, PEX26, PEX3, PEX5, PEX5L, PEX6, PEX7, PFDN1, PFKFB3, PGF, PGLS, PGLYRP4, PGM3, PHC1, PHF1, PHF12, PHF8, PHKA2, PHKB, PHKG2, PHLPP1, PI3, PIAS4, PICK1, PIEZO2, PIF1, PIGF, PIGG, PIGO, PIGU, PIGX, PIK3C2A, PIK3CB, PIK3CD, PIK3R1, PIK3R4, PIP5K1C, PISD, PITRM1, PITX2, PKD1, PKP4, PLA2G15, PLA2G4A, PLA2G4C, PLA2G6, PLAA, PLAT, PLCB2, PLCB4, PLCL1, PLD2, PLEKHF2, PLGLB2, PLK4, PLPP1, PLXNA1, PLXNA2, PLXNA3, PLXNB1, PLXNC1, PMP22, PMS1, PNOC, PNP, PNPLA2, POLA2, POLB, POLG, POLM, POLN, POLR1A, POLR1F, POLR2B, POLR3A, POLR3B, POLR3F, POLR3G, POT1, POU1F1, POU2AF1, POU3F2, POU3F4, POU4F2, POU4F3, POU5F1B, POU6F1, PPARA, PPARGC1B, PPIG, PPM1B, PPP1CB, PPP1CC, PPP1R12A, PPP1R12B, PPP1R12C, PPP1R1A, PPP1R2, PPP1R3B, PPP2CA, PPP2R2D, PPP2R3A, PPP2R3B, PPP2R5C, PPP3CA, PPP3R1, PPP3R2, PRDM13, PRDM16, PREX1, PRF1, PRICKLE1, PRIM1, PRKAB1, PRKACA, PRKAG1, PRKAR2A, PRKAR2B, PRKCA, PRKCE, PRKCQ, PRKCZ, PRKD1, PRKD3, PRKG2, PRKX, PRLHR, PRMT7, PRNP, PROKR1, PROKR2, PROM1, PROP1, PROS1, PRSS8, PSEN1, PSIP1, PSMA1, PSMA2, PSMC4, PSMC5, PSMD12, PSMD13, PSMD14, PSMD5, PSMD7, PSMF1, PSTPIP1, PSTPIP2, PTBP1, PTCH1, PTEN, PTF1A, PTGDR, PTGER2, PTGER4, PTGES, PTGR1, PTH1R, PTHLH, PTK2, PTK2B, PTP4A1, PTPN1, PTPN11, PTPRD, PTPRG, PTPRJ, PTPRN, PTPRO, PTPRR, PWP1, PXDN, PXMP4, PXN, PYCR1, PYGM, PYGO1, QRFPR, QTGAL, RAB11B, RAB11FIP2, RAB18, RAB22A, RAB23, RAB27B, RAB2A, RAB4A, RAB5A, RAB6C, RABAC1, RACK1, RAD18, RAD21, RAD52, RAD54B, RAG2, RAI1, RALA, RALB, RALBP1, RAMP3, RANBP2, RANBP9, RAP1GAP2, RAP2B, RAPGEF1, RAPGEF4, RARB, RARS1, RASA1, RASA2, RASA3, RASGRP3, RB1, RBBP5, RBFOX1, RBL2, RBM15B, RBM17, RBM19, RBM39, RBMS1, RBPJ, RBPMS, RBX1, RCHY1, RCL1, RCOR3, RDX, RECQL, RECQL4, RECQL5, REEP1, REEP5, RELA, RELB, RELN, RERE, RETSAT, REV1, RFC2, RFC3, RFX1, RFX6, RGMA, RGPD4, RGS18, RGS3, RGS6, RGS9, RHBDF1, RHCG, RHEB, RHOBTB1, RHOBTB2, RHOH, RHOJ, RHOQ, RHOT1, RHOT2, RICTOR, RIPK1, RIPK4, RLN1, RLN2, RNASEH2B, RNASET2, RNF121, RNF34, RNF8, RNFT2, RNGTT, RO60, ROBO1, ROCK1, ROCK2, RORA, RPH3A, RPIA, RPL17-C18orf32, RPL19, RPL21, RPL23, RPL24, RPL3, RPL31, RPL36, RPL37, RPN1, RPS20, RPS21, RPS23, RPS3A, RPS6KA2, RPS6KA3, RPS6KA4, RPS6KA5, RPS6KB1, RPS7, RPTOR, RRAS, RREB1, RRM1, RRM2, RRP12, RRS1, RSL1D1, RSPRY1, RTN4, RTN4R, RTTN, RUFY1, RXFP4, RXRG, RXYLT1, RYK, RYR2, S1PR4, SACS, SALL3, SALL4, SAMM50, SAP25, SAP30BP, SAR1A, SATB1, SATB2, SAV1, SCFD1, SCN10A, SCN2A, SCN3A, SCN5A, SCNN1B, SCYL1, SDC1, SDHA, SDHC, SDR42E1, SDSL, SEC11A, SEC13, SEC23A, SEC31B, SEC61G, SEC63, SEL1L, SEL1L2, SELE, SELENOP, SEMA3A, SEMA3D, SEMA3E, SEMA3F, SEMA4F, SENP6, SERPINA1, SERPIND1, SERPINE1, SERPING1, SETBP1, SETD1B, SETD2, SETD6, SETX, SF3B1, SFRP1, SFRP2, SFRP4, SFTPD, SGCA, SGF29, SGMS1, SGPP1, SH3GL3, SH3GLB2, SHANK2, SHANK3, SHC2, SHC3, SHH, SHISA6, SHMT1, SHOX, SI, SIK3, SIL1, SIN3A, SIN3B, SIX2, SIX3, SKA1, SKI, SKIC2, SKIC3, SKIL, SKOR2, SKP1, SLC12A2, SLC12A3, SLC12A7, SLC16A10, SLC16A2, SLC17A7, SLC19A1, SLC1A3, SLC1A4, SLC20A2, SLC24A4, SLC26A4, SLC2A2, SLC31A2, SLC32A1, SLC33A1, SLC35C1, SLC35D2, SLC35E3, SLC35F1, SLC35F6, SLC36A2, SLC38A2, SLC39A10, SLC39A2, SLC39A4, SLC3A1, SLC4A4, SLC6A1, SLC6A2, SLC6A4, SLC6A5, SLC6A7, SLC9A2, SLC9A3, SLC9A7, SLCO1C1, SLF1, SLIT3, SLITRK1, SLX1B, SMAD1, SMAD2, SMAD4, SMAD6, SMARCA2, SMARCB1, SMARCC1, SMARCE1, SMC3, SMC4, SMG1, SMURF1, SMYD3, SNAI2, SNAP25, SNAPC2, SNAPC3, SND1, SNRPB2, SNRPC, SNRPE, SNRPG, SNRPN, SNTG1, SNTG2, SNU13, SNURF, SNW1, SOAT1, SOAT2, SOCS5, SOCS7, SOD2, SOD3, SORBS2, SOS1, SOS2, SOX10, SOX17, SOX3, SOX6, SOX9, SP9, SPAG16, SPARC, SPARCL1, SPART, SPAST, SPATA13, SPATA7, SPC24, SPECC1, SPEG, SPG11, SPI1, SPIRE2, SPRY2, SPRY4, SPTB, SPTBN1, SPTLC1, SPTLC2, SQLE, SQOR, SREBF1, SREBF2, SRPRB, SRSF6, SS18, SSH2, SSPN, SSRP1, SSTR3, SSTR4, SSTR5, ST3GAL1, ST3GAL4, ST3GAL5, ST6GALNAC1, ST6GALNAC6, STAG1, STAM, STARD13, STAT4, STIM1, STK11, STK26, STK3, STMN4, STN1, STRA6, STRA8, STS, STX10, STX2, STX7, STXBP4, SUCLG1, SUFU, SULT2B1, SUMO2, SUPT4H1, SUV39H1, SUZ12, SV2B, SVIL, SYCE1, SYK, SYMPK, SYNCRIP, SYNJ1, SYNM, SYT2, SYT7, TAC3, TACC3, TACR2, TACR3, TADA1, TAF11, TAF1L, TAF2, TAF6L, TAF9B, TANK, TAOK1, TARS3, TAS2R42, TASP1, TBC1D32, TBCA, TBCK, TBL1XR1, TBL2, TBP, TBR1, TBX18, TBXT, TCEA1, TCF12, TCF25, TCF3, TCTN1, TCTN2, TDP1, TDRD3, TEAD1, TECPR2, TEK, TENM3, TERF1, TERF2, TERT, TES, TET2, TEX10, TF, TFAM, TFAP2A, TFAP4, TFDP2, TFF1, TGFB2, TGFBR1, TGIF1, TGM2, THBS1, THBS2, THOC2, THPO, THRA, THRB, THUMPD1, THY1, TIAM1, TICAM1, TIGAR, TIMM22, TIMP3, TJP1, TK2, TLE1, TLE3, TLE4, TLL1, TLR1, TLR2, TLR4, TMC1, TMED3, TMEM138, TMEM67, TMOD1, TMSB4X, TNC, TNF, TNFAIP2, TNFRSF11B, TNFRSF13B, TNIP2, TNIP3, TNKS, TNNT3, TNRC6C, TNS3, TOM1L2, TOMM20, TOX3, TPH1, TPK1, TPM1, TPO, TRAIP, TRAK2, TRAM1, TRAP1, TRAPPC10, TRAPPC11, TRAPPC3L, TRERF1, TRHR, TRIB3, TRIM24, TRIM54, TRIM71, TRMT9B, TRPA1, TRPC4AP, TRPC6, TRPM7, TRPM8, TRPS1, TRRAP, TSC1, TSC2, TSC22D1, TSC22D3, TSKU, TSNARE1, TSNAX, TSR1, TST, TTK, TUBA1A, TUBA1B, TUBA3C, TUBB6, TUBD1, TUBGCP3, TUFM, TXNL4A, TXNRD3, TYMS, TYR, TYRP1, U2SURP, UBE2B, UBE2D1, UBE2D2, UBE2E1, UBE2E2, UBE2G2, UBE2I, UBE2V2, UBE2Z, UBE3A, UBIAD1, UBL7, UBLCP1, UBN1, UBQLN2, UBQLNL, UBR1, UBR5, UBTF, UBXN1, UBXN2B, UBXN7, UCHL5, UCN3, UFM1, UGT2B11, UGT2B17, UGT2B4, UGT2B7, UGT8, ULK4, UNC13C, UNC45B, UNC5A, UNC80, UPF1, UQCRC2, UQCRFS1, URI1, USH2A, USO1, USP10, USP11, USP13, USP14, USP22, USP3, USP44, USP7, UVRAG, VAV1, VCL, VDR, VEGFA, VEGFB, VGLL2, VIPR1, VIPR2, VKORC1, VPS13C, VPS18, VPS37C, VPS41, VPS54, VRK1, VSNL1, VSX2, VTI1B, WASHC3, WDFY4, WDPCP, WDR1, WDR38, WDR45, WDR59, WDR70, WEE1, WFS1, WIPF3, WIPI2, WNT3, WNT3A, WNT7A, WNT7B, WNT9A, WSB1, WWOX, WWP1, WWP2, WWTR1, XAB2, XCR1, XDH, XPNPEP1, XPO1, XRCC2, XRCC3, XRCC4, XRCC6, XRN2, XYLT1, XYLT2, YES1, YIPF2, YWHAE, YWHAH, YWHAZ, YY1, ZAP70, ZBTB16, ZBTB17, ZC4H2, ZDHHC13, ZDHHC2, ZDHHC21, ZDHHC9, ZEB1, ZEB2, ZFP57, ZFX, ZFYVE19, ZIC2, ZIC3, ZMYND11, ZNF148, ZNF217, ZNF423, ZNF431, ZNF444, ZNF462, ZNF503, ZNF608, ZRANB1, ZSCAN22, ZSWIM6, ZWINT
Column: 41598_2022_11589_MOESM4_ESM.txt--nearest_candidate_gene_tss
Caption: de novo variants within this genomic window across all 111 probands (Fig. 1d, Table **S1**)  Supplementary Table S1

Genes (329): AFF1, AGO1, AGO2, ARHGAP35, ARID1B, ARID2, ARID3A, ARNT, ASH1L, ASH2L, ATF2, ATF3, ATF4, ATF7, ATM, BACH1, BATF, BCL11A, BCL3, BCOR, BHLHE40, BMI1, BRCA1, BRD4, BRD9, CBFA2T2, CBFA2T3, CBFB, CBX1, CBX2, CBX3, CBX5, CBX8, CC2D1A, CCAR2, CDC5L, CEBPB, CHAMP1, CHD1, CHD4, CHD7, CLOCK, CREB1, CREB3L1, CREM, CTBP1, CTCF, CUX1, DACH1, DEAF1, DNMT1, DPF2, E2F1, E2F4, E2F6, E2F7, E2F8, E4F1, EBF1, EED, EGR1, EHMT2, ELF1, ELF4, ELK1, EMSY, EP300, EP400, ESR1, ESRRA, ETS1, ETV4, ETV6, EWSR1, EZH2, FIP1L1, FOS, FOSL1, FOSL2, FOXA1, FOXA2, FOXK2, FOXM1, FOXP1, FUS, GABPA, GABPB1, GATA1, GATA2, GATA3, GATA4, GATAD2A, GATAD2B, GMEB1, HCFC1, HDAC1, HDAC2, HDAC3, HDAC6, HES1, HMBOX1, HNF1A, HNF4A, HNF4G, HNRNPH1, HNRNPK, HNRNPL, HNRNPLL, HNRNPUL1, HSF1, IKZF1, IKZF2, IRF1, IRF2, IRF3, IRF4, IRF5, JUN, JUNB, JUND, KAT2B, KAT8, KDM1A, KDM4A, KDM4B, KDM5A, KDM5B, KLF16, KLF5, L3MBTL2, LCORL, LEF1, MAFF, MAFK, MAX, MBD2, MCM2, MCM3, MCM5, MCM7, MEF2A, MEF2B, MEF2C, MEIS2, MGA, MIER1, MITF, MLLT1, MNT, MTA1, MTA2, MTA3, MXI1, MYB, MYBL2, MYC, MYNN, NANOG, NBN, NCOA1, NCOA2, NCOA3, NCOA4, NCOA6, NCOR1, NEUROD1, NFATC1, NFATC3, NFE2, NFE2L2, NFIB, NFIC, NFRKB, NFXL1, NFYA, NFYB, NR0B1, NR2C1, NR2C2, NR2F1, NR2F2, NR2F6, NR3C1, NRF1, NSD2, NUFIP1, PAX5, PAX8, PBX3, PCBP1, PCBP2, PHB2, PHF20, PHF21A, PHF8, PKNOX1, PML, POLR2A, POLR2G, POU2F2, PRDM10, PRPF4, PTBP1, PYGO2, RAD21, RAD51, RB1, RBBP5, RBFOX2, RBM14, RBM15, RBM22, RBM25, RBM34, RBM39, RCOR1, RELB, REST, RFX1, RFX5, RLF, RNF2, RUNX1, RUNX3, RXRA, SAFB, SAP30, SETDB1, SIN3A, SIN3B, SIRT6, SIX4, SIX5, SKI, SKIL, SMAD1, SMAD5, SMARCA4, SMARCA5, SMARCB1, SMARCC2, SMARCE1, SMC3, SOX13, SOX6, SP1, SPI1, SREBF1, SREBF2, SRF, SRSF4, SRSF7, STAT1, STAT2, STAT3, STAT5A, SUZ12, TAF1, TAF15, TAF7, TAF9B, TAL1, TBL1XR1, TBP, TBX21, TBX3, TCF12, TCF7, TCF7L2, TEAD4, TFAP4, THAP1, THRA, TRIM22, TRIM24, TRIM28, TRIP13, U2AF1, U2AF2, UBTF, USF1, USF2, WRNIP1, XRCC3, XRCC5, YY1, ZBED1, ZBTB1, ZBTB11, ZBTB2, ZBTB33, ZBTB40, ZBTB5, ZBTB7A, ZBTB7B, ZBTB8A, ZEB1, ZEB2, ZFP91, ZFX, ZHX1, ZHX2, ZKSCAN1, ZMIZ1, ZMYM3, ZNF143, ZNF184, ZNF207, ZNF217, ZNF24, ZNF274, ZNF280A, ZNF282, ZNF316, ZNF318, ZNF384, ZNF407, ZNF444, ZNF507, ZNF512B, ZNF574, ZNF579, ZNF592, ZNF639, ZNF687, ZNF8, ZNF830, ZSCAN29, ZZZ3
Column: 41598_2022_11589_MOESM7_ESM.txt--TF
Caption: and at least one transcription factor bound to the variant-containing site (Fig. 4a, Table **S4**)  Supplementary Table S4

Paper: PMC9085742
